Source: Rummagene, which extracts columns of genes from supplementary tables. Genes are given as human symbols even where the study used another organism, and not in the table's order.

Genes (386): AAK1, ABL1, ABL2, ABR, ACTR2, ACVR1, ACVR1B, ACVR1C, ADCK1, ADCK2, ADCK5, AKT1, AKT2, AKT3, ALK, AMHR2, ARAF, ATM, ATR, AURKB, AURKC, AXL, BAZ1A, BAZ1B, BCKDK, BCR, BLK, BLVRA, BMP2K, BMPR1A, BMPR1B, BMPR2, BMX, BRAF, BRD2, BRD3, BRD4, BRDT, BRSK1, BRSK2, BTK, BUB1, BUB1B, CAMKV, CASK, CDC42BPG, CDC7, CDK10, CDK11A, CDK12, CDK14, CDK15, CDK16, CDK17, CDK18, CDK2, CDK20, CDK3, CDK4, CDK5, CDK6, CDK7, CDK8, CDK9, CDKL1, CDKL2, CDKL3, CDKL4, CDKL5, CHEK1, CHEK2, CILK1, CIT, CLK1, CLK2, CLK3, CLK4, COQ8A, COQ8B, CSF1R, CSK, CSNK1A1, CSNK1G2, DAPK1, DAPK2, DAPK3, DCLK1, DCLK2, DCLK3, DDR1, DDR2, DYRK1A, DYRK1B, DYRK2, DYRK3, DYRK4, EGFR, EIF2AK1, EIF2AK2, EIF2AK3, EIF2AK4, ERN1, FASTK, FER, FES, FGFR1, FGFR2, FGFR3, FGFR4, FGR, FLT1, FLT3, FLT4, FRK, FYN, GAK, GCK, GRK1, GRK2, GRK3, GRK4, GRK5, GRK6, GSK3A, GSK3B, GTF2F1, GUCY2C, GUCY2D, GUCY2F, HCK, HIPK1, HIPK2, HIPK3, HIPK4, HUNK, IGF1R, ILK, INSR, INSRR, IRAK1, IRAK2, IRAK3, IRAK4, ITK, JAK1, JAK2, JAK3, KDR, KIT, KSR1, KSR2, LATS1, LATS2, LCK, LIMK1, LIMK2, LMTK1, LMTK2, LMTK3, LRRK1, LRRK2, LTK, LYN, MAK, MAP2K1, MAP2K2, MAP2K3, MAP2K4, MAP2K5, MAP2K6, MAP2K7, MAP3K1, MAP3K10, MAP3K11, MAP3K13, MAP3K19, MAP3K2, MAP3K20, MAP3K21, MAP3K3, MAP3K4, MAP3K5, MAP3K6, MAP3K7, MAP3K9, MAP4K1, MAP4K4, MAP4K5, MAPK10, MAPK8, MAPK9, MAPKAPK2, MAPKAPK3, MAPKAPK5, MARK1, MARK2, MARK3, MARK4, MAST1, MAST2, MAST3, MAST4, MASTL, MATK, MELK, MERTK, MET, MINK1, MKNK1, MKNK2, MLKL, MOK, MOS, MST1, MST1R, MTOR, MUSK, MYLK, MYLK2, MYLK3, MYLK4, MYO3A, MYO3B, MYT1, NEK1, NEK10, NEK11, NEK2, NEK3, NEK4, NEK5, NEK6, NEK7, NEK8, NEK9, NIM1K, NLK, NPR1, NPR2, NRBP1, NRBP2, NRK, NTRK1, NTRK2, NTRK3, OSR1, PAK1, PAK2, PAK3, PAK4, PAK5, PAK6, PAN3, PASK, PBK, PDIK1L, PDK1, PDK2, PIK3R4, PIM1, PIM2, PIM3, PINK1, PKD1, PKD2, PKN1, PKN2, PKN3, PLK1, PLK2, PLK3, PLK4, PNCK, PRKAA1, PRKAA2, PRKACG, PRKDC, PRKG1, PRKG2, PRKX, PSKH1, PSKH2, PTK2, PTK2B, PTK6, PTK7, RAF1, RET, RIOK1, RIOK2, RIOK3, RIPK1, RIPK2, RIPK3, RIPK4, ROCK1, ROCK2, ROR1, ROR2, ROS1, RPS6KA1, RPS6KA2, RPS6KA3, RPS6KA4, RPS6KA5, RPS6KA6, RPS6KB2, RPS6KC1, RPS6KL1, RYK, SBK1, SCYL1, SCYL2, SCYL3, SGK1, SGK2, SGK3, SIK2, SIK3, SLK, SMG1, SNRK, SPEG, SRC, SRM, SRPK1, SRPK2, SRPK3, STK10, STK11, STK17A, STK17B, STK24, STK25, STK26, STK3, STK32A, STK32B, STK32C, STK33, STK35, STK38L, STK40, STKLD1, STYK1, SYK, TAF1, TAF1L, TAOK2, TBCK, TBK1, TEC, TEK, TESK1, TESK2, TEX14, TIE1, TLK1, TLK2, TNIK, TNK1, TNK2, TP53RK, TRIM66, TRRAP, TSSK1B, TSSK2, TSSK3, TSSK4, TSSK6, TTBK1, TTBK2, TTN, TXK, TYK2, TYRO3, UHMK1, ULK1, ULK2, ULK3, ULK4, VRK1, VRK2, VRK3, WHR1, ZAP70
Column: 42003_2025_7510_MOESM3_ESM.xlsx-Sheet1-xName

Genes (381): AAK1, ABR, ACTR2, ACVR1, ACVR1B, ACVR1C, ADCK1, ADCK2, ADCK5, AKT1, AKT2, AKT3, ALK, AMHR2, ARAF, ATM, ATR, AURKB, AURKC, AXL, BAZ1A, BAZ1B, BCKDK, BCR, BLK, BLVRA, BMP2K, BMPR1A, BMPR1B, BMPR2, BMX, BRAF, BRD2, BRD3, BRD4, BRDT, BRSK1, BRSK2, BTK, BUB1, BUB1B, CAMKV, CASK, CDC42BPG, CDC7, CDK10, CDK11A, CDK12, CDK14, CDK15, CDK16, CDK17, CDK18, CDK2, CDK20, CDK3, CDK4, CDK5, CDK6, CDK7, CDK8, CDK9, CDKL1, CDKL2, CDKL3, CDKL4, CDKL5, CHEK1, CHEK2, CILK1, CIT, CLK1, CLK2, CLK3, CLK4, COQ8A, COQ8B, CSF1R, CSK, CSNK1A1, CSNK1G2, DAPK1, DAPK2, DAPK3, DCLK1, DCLK2, DCLK3, DDR1, DDR2, DYRK1A, DYRK1B, DYRK2, DYRK3, DYRK4, EGFR, EIF2AK1, EIF2AK2, EIF2AK3, EIF2AK4, ERN1, FASTK, FER, FES, FGFR1, FGFR2, FGFR3, FGFR4, FGR, FLT1, FLT3, FLT4, FRK, FYN, GAK, GCK, GRK1, GRK2, GRK3, GRK4, GRK5, GRK6, GSK3A, GSK3B, GTF2F1, GUCY2C, GUCY2D, GUCY2F, HCK, HIPK1, HIPK2, HIPK3, HIPK4, HUNK, IGF1R, ILK, INSR, INSRR, IRAK1, IRAK2, IRAK3, IRAK4, ITK, JAK1, JAK2, JAK3, KDR, KIT, KSR1, KSR2, LATS1, LATS2, LCK, LIMK1, LIMK2, LMTK1, LMTK2, LMTK3, LRRK1, LRRK2, LTK, LYN, MAK, MAP2K1, MAP2K2, MAP2K3, MAP2K4, MAP2K5, MAP2K6, MAP2K7, MAP3K1, MAP3K10, MAP3K11, MAP3K13, MAP3K2, MAP3K20, MAP3K21, MAP3K3, MAP3K4, MAP3K5, MAP3K6, MAP3K7, MAP3K8, MAP3K9, MAP4K1, MAP4K5, MAPK10, MAPK8, MAPK9, MAPKAPK2, MAPKAPK3, MAPKAPK5, MARK1, MARK2, MARK3, MARK4, MAST1, MAST2, MAST3, MAST4, MASTL, MATK, MELK, MERTK, MET, MKNK1, MKNK2, MLKL, MOK, MOS, MST1, MST1R, MTOR, MUSK, MYLK, MYLK2, MYLK3, MYLK4, MYO3A, MYO3B, MYT1, NEK1, NEK10, NEK11, NEK2, NEK3, NEK4, NEK5, NEK6, NEK7, NEK8, NEK9, NIM1K, NLK, NPR1, NPR2, NRBP1, NRBP2, NTRK1, NTRK2, NTRK3, OSR1, PAK1, PAK2, PAK3, PAK4, PAK5, PAK6, PAN3, PASK, PBK, PDIK1L, PDK1, PDK2, PIK3R4, PIM1, PIM2, PIM3, PINK1, PKD1, PKD2, PKN1, PKN2, PKN3, PLK1, PLK2, PLK3, PLK4, PNCK, PRKAA1, PRKAA2, PRKACG, PRKDC, PRKG1, PRKG2, PRKX, PSKH1, PSKH2, PTK2, PTK2B, PTK6, PTK7, RAF1, RET, RIOK1, RIOK2, RIOK3, RIPK1, RIPK2, RIPK3, RIPK4, ROCK1, ROCK2, ROR1, ROR2, ROS1, RPS6KA1, RPS6KA2, RPS6KA3, RPS6KA4, RPS6KA5, RPS6KA6, RPS6KB2, RPS6KC1, RPS6KL1, RYK, SBK1, SCYL1, SCYL2, SCYL3, SGK1, SGK2, SGK3, SIK2, SIK3, SLK, SMG1, SNRK, SPEG, SRC, SRM, SRPK1, SRPK2, SRPK3, STK10, STK11, STK17A, STK17B, STK24, STK25, STK26, STK3, STK32A, STK32B, STK32C, STK33, STK35, STK38L, STK40, STKLD1, STYK1, SYK, TAF1, TAF1L, TAOK2, TBCK, TBK1, TEC, TEK, TESK1, TESK2, TEX14, TIE1, TLK1, TLK2, TNK1, TNK2, TP53RK, TRIM66, TRRAP, TSSK1B, TSSK2, TSSK3, TSSK4, TSSK6, TTBK1, TTBK2, TTK, TTN, TXK, TYK2, TYRO3, UHMK1, ULK1, ULK2, ULK3, ULK4, VRK1, VRK2, VRK3, WHR1, ZAP70
Column: 42003_2025_7510_MOESM3_ESM.xlsx-Sheet1-Manning_Name

Genes (516): AAK1, ABL1, ABL2, ABR, ACVR1, ACVR1B, ACVR1C, ACVR2A, ACVR2B, ACVRL1, ADCK1, ADCK2, ADCK5, AKT1, AKT2, AKT3, ALK, ALPK1, ALPK2, ALPK3, AMHR2, ANKK1, ARAF, ATM, ATR, AURKA, AURKB, AURKC, AXL, BAZ1A, BAZ1B, BCKDK, BCR, BLK, BLVRA, BMP2K, BMPR1A, BMPR1B, BMPR2, BMX, BRAF, BRD2, BRD3, BRD4, BRDT, BRSK1, BRSK2, BTK, BUB1, BUB1B, CAMK1, CAMK1D, CAMK1G, CAMK2A, CAMK2B, CAMK2D, CAMK2G, CAMK4, CAMKK1, CAMKK2, CAMKV, CASK, CDC42BPA, CDC42BPB, CDC42BPG, CDC7, CDK1, CDK10, CDK11B, CDK12, CDK13, CDK14, CDK15, CDK16, CDK17, CDK18, CDK19, CDK2, CDK20, CDK3, CDK4, CDK5, CDK6, CDK7, CDK8, CDK9, CDKL1, CDKL2, CDKL3, CDKL4, CDKL5, CERT1, CHEK1, CHEK2, CHUK, CILK1, CIT, CLK1, CLK2, CLK3, CLK4, COQ8A, COQ8B, CSF1R, CSK, CSNK1A1, CSNK1A1L, CSNK1D, CSNK1E, CSNK1G1, CSNK1G2, CSNK1G3, CSNK2A1, CSNK2A2, DAPK1, DAPK2, DAPK3, DCLK1, DCLK2, DCLK3, DDR1, DDR2, DMPK, DSTYK, DYRK1A, DYRK1B, DYRK2, DYRK3, DYRK4, EEF2K, EGFR, EIF2AK1, EIF2AK2, EIF2AK3, EIF2AK4, EPHA1, EPHA10, EPHA2, EPHA3, EPHA4, EPHA5, EPHA6, EPHA7, EPHA8, EPHB1, EPHB2, EPHB3, EPHB4, EPHB6, ERBB2, ERBB3, ERBB4, ERN1, ERN2, FASTK, FER, FES, FGFR1, FGFR2, FGFR3, FGFR4, FGR, FLT1, FLT3, FLT4, FRK, FYN, GAK, GRK1, GRK2, GRK3, GRK4, GRK5, GRK6, GRK7, GSK3A, GSK3B, GUCY2C, GUCY2D, GUCY2F, HASPIN, HCK, HIPK1, HIPK2, HIPK3, HIPK4, HUNK, IGF1R, IKBKB, IKBKE, ILK, INSR, INSRR, IRAK1, IRAK2, IRAK3, IRAK4, ITK, JAK1, JAK2, JAK3, KALRN, KDR, KIT, KSR1, KSR2, LATS1, LATS2, LCK, LIMK1, LIMK2, LMTK1, LMTK2, LMTK3, LRRK1, LRRK2, LTK, LYN, MAK, MAP2K1, MAP2K2, MAP2K3, MAP2K4, MAP2K5, MAP2K6, MAP2K7, MAP3K1, MAP3K10, MAP3K11, MAP3K12, MAP3K13, MAP3K14, MAP3K15, MAP3K19, MAP3K2, MAP3K3, MAP3K4, MAP3K5, MAP3K6, MAP3K7, MAP3K8, MAP3K9, MAP4K1, MAP4K2, MAP4K3, MAP4K4, MAP4K5, MAPK1, MAPK10, MAPK11, MAPK12, MAPK13, MAPK14, MAPK15, MAPK3, MAPK4, MAPK6, MAPK7, MAPK8, MAPK9, MAPKAPK2, MAPKAPK3, MAPKAPK5, MARK1, MARK2, MARK3, MARK4, MAST1, MAST2, MAST3, MAST4, MASTL, MATK, MELK, MERTK, MET, MINK1, MKNK1, MKNK2, MLKL, MOK, MOS, MST1R, MTOR, MUSK, MYLK, MYLK2, MYLK3, MYLK4, MYO3A, MYO3B, NEK1, NEK10, NEK11, NEK2, NEK3, NEK4, NEK5, NEK6, NEK7, NEK8, NEK9, NIM1K, NLK, NPR1, NPR2, NRBP1, NRBP2, NRK, NTRK1, NTRK2, NTRK3, NUAK1, NUAK2, OBSCN, OXSR1, PAK1, PAK2, PAK3, PAK4, PAK5, PAK6, PAN3, PASK, PBK, PDGFRA, PDGFRB, PDIK1L, PDK1, PDK2, PDK3, PDK4, PDPK1, PEAK1, PHKG1, PHKG2, PIK3R4, PIM1, PIM2, PIM3, PINK1, PKDCC, PKMYT1, PKN1, PKN2, PKN3, PLK1, PLK2, PLK3, PLK4, PNCK, POMK, PRKAA1, PRKAA2, PRKACA, PRKACB, PRKACG, PRKCA, PRKCB, PRKCD, PRKCE, PRKCG, PRKCH, PRKCI, PRKCQ, PRKCZ, PRKD1, PRKD2, PRKD3, PRKDC, PRKG1, PRKG2, PRKX, PRP4K, PSKH1, PSKH2, PTK2, PTK2B, PTK6, PTK7, PXK, RAF1, RET, RIOK1, RIOK2, RIOK3, RIPK1, RIPK2, RIPK3, RIPK4, RNASEL, ROCK1, ROCK2, ROR1, ROR2, ROS1, RPS6KA1, RPS6KA2, RPS6KA3, RPS6KA4, RPS6KA5, RPS6KA6, RPS6KB1, RPS6KB2, RPS6KC1, RPS6KL1, RYK, SBK1, SBK2, SBK3, SCYL1, SCYL2, SCYL3, SGK1, SGK2, SGK3, SIK1, SIK2, SIK3, SLK, SMG1, SNRK, SPEG, SRC, SRMS, SRPK1, SRPK2, SRPK3, STK10, STK11, STK16, STK17A, STK17B, STK24, STK25, STK26, STK3, STK31, STK32A, STK32B, STK32C, STK33, STK35, STK36, STK38, STK38L, STK39, STK4, STK40, STKLD1, STRADA, STRADB, STYK1, SYK, TAF1, TAF1L, TAOK1, TAOK2, TAOK3, TBCK, TBK1, TEC, TEK, TESK1, TESK2, TEX14, TGFBR1, TGFBR2, TIE1, TLK1, TLK2, TNIK, TNK1, TNK2, TNNI3K, TP53RK, TRIB1, TRIB2, TRIB3, TRIM24, TRIM28, TRIM33, TRIM66, TRIO, TRPM6, TRPM7, TRRAP, TSSK1B, TSSK2, TSSK3, TSSK4, TSSK6, TTBK1, TTBK2, TTK, TTN, TXK, TYK2, TYRO3, UHMK1, ULK1, ULK2, ULK3, ULK4, VRK1, VRK2, VRK3, WEE1, WEE2, WHR1, WNK1, WNK2, WNK3, WNK4, YES1, ZAP70
Column: 42003_2025_7510_MOESM3_ESM.xlsx-Sheet1-HGNC_Name

Paper: PMC11754634
